Source: Rummagene, which extracts columns of genes from supplementary tables. Genes are given as human symbols even where the study used another organism, and not in the table's order.

Genes (2195): AAGAB, AAK1, ABAT, ABCB11, ABCB5, ABCC5, ABCG1, ABCG4, ABHD2, ABI2, ABL2, ABR, ACACB, ACAT1, ACE, ACE2, ACKR2, ACOT13, ACSL6, ACTC1, ACTR1B, ACTR8, ACVR1B, ACVRL1, ADAM17, ADAM7, ADAMTS4, ADAR, ADARB1, ADAT2, ADAT3, ADD2, ADGRF1, ADGRF3, ADGRF4, ADGRL1, ADM5, AFF2, AFF3, AFG1L, AGAP1, AGAP2, AGAP9, AGBL4, AGGF1, AGO1, AGO2, AGO4, AGRN, AHI1, AK2, AK4, AK9, AKAP1, AKAP11, AKAP12, AKAP5, AKAP9, ALDH5A1, ALDH6A1, ALG1, ALKBH4, ALKBH7, ALOX15, ALS2, ALX4, AMER1, AMER2, AMMECR1, ANAPC15, ANGEL1, ANGEL2, ANGPT2, ANKEF1, ANKRD1, ANKRD20A1, ANKRD33, ANKRD34A, ANKS1A, ANKS1B, ANO1, ANP32E, ANTXR2, AP1AR, AP1S3, AP3B2, AP3S2, AP5Z1, APAF1, APBB2, APCDD1L, APH1A, APH1B, APLN, APLNR, APOL2, APOL3, APOL4, APOLD1, APOOL, AQP2, AQP6, ARF6, ARFIP1, ARGFX, ARHGAP11A, ARHGAP25, ARHGAP26, ARHGAP27, ARHGAP35, ARHGEF12, ARHGEF3, ARHGEF39, ARHGEF6, ARHGEF9, ARIH2, ARL14EP, ARL15, ARL16, ARLN, ARMC6, ARMCX5-GPRASP2, ARMH3, ARPC5L, ARPIN, ARPP21, ARRDC3, ART4, AS3MT, ASAH2, ASB11, ASB4, ASCC1, ASCC3, ASPH, ASPHD1, ASTN1, ATF3, ATF6B, ATF7, ATF7IP, ATG7, ATP13A4, ATP1B4, ATP2A1, ATP5MF-PTCD1, ATP5PB, ATP6AP1, ATP6V1G1, ATP8A2, ATP8B1, ATRX, ATXN1, ATXN3, ATXN7, ATXN7L1, ATXN7L3, AUNIP, AVL9, AXL, AZGP1, B3GAT1, B4GALNT1, BACE2, BAHD1, BBC3, BBS5, BCAR1, BCL10, BCL2L1, BCL9L, BCLAF3, BEND4, BEND6, BEST3, BHMT2, BICDL2, BICRAL, BIN2, BLOC1S2, BMF, BMP1, BMP2K, BMP3, BMP7, BMPER, BMPR1A, BNC2, BNIP2, BOC, BOD1L2, BORCS5, BORCS8, BPNT2, BRAF, BRAP, BRCA2, BRD9, BRF1, BRSK2, BTBD9, BTC, BTD, BTG1, BTN1A1, BTNL9, C10orf105, C10orf53, C12orf43, C14orf132, C15orf61, C17orf78, C19orf12, C1GALT1, C1RL, C1orf116, C1orf210, C1orf216, C20orf203, C21orf91, C2CD2, C3orf18, C6orf47, C7orf57, C8orf33, C9orf153, CAB39L, CABP4, CACNA1E, CACNB1, CACNB2, CACNB4, CACYBP, CAMK1G, CAMK2A, CAMK2N1, CAMTA1, CAND2, CANT1, CAPN5, CAPS, CAPZA2, CARD8, CARHSP1, CASK, CASP1, CASP10, CASP3, CASP9, CAST, CAV1, CAV2, CBFA2T2, CBLN1, CBX1, CBX5, CC2D1B, CCBE1, CCDC125, CCDC142, CCDC163, CCDC191, CCDC22, CCDC25, CCDC50, CCDC69, CCDC8, CCDC88A, CCL28, CCL4L2, CCND1, CCND2, CCNE2, CCNF, CCNI2, CCNT1, CCNY, CCPG1, CCR6, CCR7, CCSER1, CD160, CD200R1, CD248, CD276, CD300E, CD300LD, CD300LF, CD44, CD5, CD59, CD68, CD8B, CDC20B, CDC42, CDC42EP3, CDC42SE2, CDCP1, CDCP2, CDH1, CDH12, CDH19, CDH4, CDH6, CDK15, CDK20, CDK5R1, CDKL5, CDON, CDRT4, CDV3, CDYL2, CEACAM8, CEBPG, CEBPZOS, CELF6, CEP104, CEP126, CEP135, CEP15, CEP162, CEP41, CEP68, CEP89, CERS3, CERT1, CES3, CFAP410, CFAP97D1, CFLAR, CGREF1, CH25H, CHCHD5, CHD2, CHIT1, CHKA, CHMP3, CHP1, CHRDL1, CHRM3, CHRNA2, CHRNA5, CHRNA6, CHST10, CHST6, CHTF8, CILK1, CLCC1, CLCF1, CLCN3, CLEC19A, CLEC7A, CLHC1, CLIC5, CLMN, CLN3, CLNK, CLOCK, CMIP, CMKLR1, CMTM7, CNN2, CNNM3, CNPY3, CNR1, CNTD1, CNTN1, COA1, COL12A1, COL5A1, COL8A2, COLEC10, COPS7B, COPZ1, CORO2A, COX16, COX18, CPD, CPEB4, CPLANE1, CPT1B, CR1, CRB2, CRCP, CREB1, CREB3L2, CRIM1, CRIP3, CROT, CRX, CRY2, CRYBG1, CSAD, CSF2RB, CSNK1G1, CSNK1G3, CSNK2A2, CSRP1, CTSB, CTSE, CTSF, CTSS, CTSV, CTTNBP2NL, CUTC, CUX1, CUX2, CWF19L1, CXADR, CXCL5, CXCR5, CYB561D1, CYB5R2, CYB5R3, CYP1A2, CYP20A1, CYP24A1, CYP27C1, CYP4V2, CYP7A1, CYREN, D2HGDH, DAB2IP, DALRD3, DBNDD2, DCAF11, DCAF12L1, DCAF15, DCAF16, DCAF4L1, DCAF5, DCAKD, DCLK2, DCLRE1C, DCN, DCP1A, DCTN4, DCTN5, DCX, DDA1, DDI1, DDX18, DDX19B, DDX21, DDX5, DEDD, DEFB134, DENND2A, DEPDC5, DERL3, DESI1, DFFA, DGAT1, DGCR2, DGKG, DHRS12, DHRSX, DIDO1, DIP2A, DIS3, DLG2, DLGAP2, DNAAF10, DNAAF9, DNAH9, DNAJA3, DNAJB12, DNAJB5, DNAJB6, DNAL1, DNAL4, DOCK1, DOK1, DOK3, DOT1L, DPF1, DPP9, DPPA4, DPYD, DPYSL2, DPYSL3, DRC11L, DRD2, DSE, DSEL, DSN1, DTD1, DTNA, DTWD2, DTX3L, DUSP14, DUSP19, DUSP22, DUSP26, DUSP3, DUSP9, DVL3, DYDC1, DYRK1A, DYRK1B, DYRK2, E4F1, EBF1, EDA2R, EDNRB, EEF1AKMT2, EFCAB11, EFEMP2, EFNA5, EFR3A, EGR2, EHF, EIF1AD, EIF2A, EIF2AK2, EIF2S3, EIF4E, EIF4E3, EIF4G2, EIF5, EIF5A2, EIF5AL1, ELF4, ELMO1, ELOF1, ELOVL6, ELOVL7, EMC4, EMP2, ENAH, ENC1, ENDOD1, ENDOU, ENDOV, ENSA, ENTPD1, ENTPD5, EOGT, EPG5, EPHA5, EPN2, EPOP, EPPIN, ERAP2, ERC1, ERCC1, ERCC6L2, EREG, ERGIC1, ERMN, ERRFI1, ESR2, ESRRB, ESRRG, ESS2, ETV1, ETV5, EVI5, EXD1, EXO5, EXOC6B, EXOC8, EXOG, EXPH5, EXT2, EZH1, F12, F2RL1, F3, F8, FAAH2, FAAP24, FADS2, FAF2, FAHD2B, FAIM2, FAM111A, FAM117B, FAM120C, FAM133B, FAM13A, FAM161A, FAM163B, FAM177A1, FAM20C, FAM216B, FAM219B, FAM222A, FAM227A, FAM234A, FAM241B, FAM78A, FAM89B, FAM9A, FAM9B, FANCA, FANCC, FANCE, FANCL, FAR1, FARP1, FAS, FAT2, FBLIM1, FBLN1, FBN2, FBRS, FBXL18, FBXL19, FBXL20, FBXO27, FBXO31, FBXO32, FBXO45, FBXO9, FBXW11, FBXW2, FCF1, FCHSD1, FCRL3, FCRL5, FDFT1, FDXACB1, FECH, FER, FFAR4, FGD4, FGF9, FGFR1, FHIP1A, FHIP1B, FIBIN, FIGN, FIGNL1, FIS1, FITM2, FKBP5, FLVCR1, FLVCR2, FMC1-LUC7L2, FMOD, FNBP1, FNDC5, FOS, FOSL2, FOXJ3, FOXK2, FRG2, FRG2C, FRMD5, FRRS1L, FTHL17, FUT7, FXN, FXYD5, FZD3, G0S2, G2E3, G3BP2, G6PC2, GABRA2, GABRP, GADD45G, GALC, GALNT16, GAPVD1, GAREM1, GARIN1A, GAS2L1, GAS2L3, GAS7, GBP4, GCNT3, GDF11, GDF2, GDNF, GDPD1, GEMIN7, GEN1, GFAP, GFRA2, GGA2, GIN1, GINM1, GINS1, GIT1, GJA1, GJA3, GJB3, GJB4, GJC1, GK5, GLB1L, GLB1L3, GLIPR1, GLMP, GLRX3, GLS2, GLYR1, GMEB2, GNA15, GNAI1, GNAL, GNAQ, GNAS, GNE, GNG2, GNG4, GNL3L, GNPDA1, GNPNAT1, GNS, GOLGA7B, GOLGA8H, GOLGA8J, GOLGA8R, GOLGB1, GON4L, GOSR1, GOSR2, GP2, GPANK1, GPATCH2L, GPATCH8, GPD2, GPER1, GPLD1, GPR132, GPR156, GPR62, GPR63, GPR68, GPR78, GPR82, GPRC5B, GPRIN1, GPRIN2, GRAMD1B, GRB10, GRHL1, GRIA4, GRID2IP, GRIK3, GRIN2B, GRIP2, GRK3, GRM1, GRM4, GRM7, GRSF1, GSDMA, GSG1, GSPT1, GSR, GSTCD, GSTM3, GTF2A1, GTF2H3, GTF2IRD2, GTF2IRD2B, GTPBP1, GUCA1B, GUCY1A1, GVQW3, GYPC, GZMH, GZMM, HAUS2, HAUS5, HAVCR1, HAX1, HDAC2, HDAC8, HDIP1, HECW2, HEG1, HEMK1, HGF, HHAT, HHIPL2, HIC1, HIP1, HIPK2, HJURP, HMG20A, HMGA1, HMGN2, HNF1A, HNRNPK, HNRNPR, HOGA1, HOMEZ, HOOK3, HOXA3, HOXB13, HOXC11, HOXC5, HOXC9, HPCAL1, HPCAL4, HPS4, HPS5, HPSE, HPSE2, HRH3, HS1BP3, HS2ST1, HS3ST3B1, HSD11B1, HSD17B13, HSD17B7, HSF2, HSPA12B, HSPB8, HTR2C, IBA57, ICAM1, ICAM5, ICE2, IFI6, IFNLR1, IFT22, IFT56, IFT70A, IFT80, IGF2, IGFBP5, IGSF11, IGSF22, IKZF3, IKZF4, IL10, IL13RA1, IL17RB, IL18BP, IL22RA2, IL24, IL2RA, IL6R, IL7R, ILF3, ILRUN, IMPG1, IMPG2, ING5, INHBB, INIP, INMT, INPP5B, INSL3, INSYN1, INSYN2B, IP6K3, IPCEF1, IPO7, IPO9, IPPK, IREB2, IRF1, IRF5, IRF6, ISCU, ISM2, ISYNA1, ITGA9, ITGB2, ITGB8, ITIH4, ITIH5, ITPRIPL2, ITSN2, IVD, JAGN1, JAKMIP2, JAKMIP3, JAZF1, JRK, KALRN, KANK4, KANSL3, KAT6A, KATNAL1, KAZALD1, KAZN, KBTBD6, KBTBD8, KCMF1, KCNAB2, KCNC4, KCNE3, KCNH1, KCNJ5, KCNJ9, KCNK10, KCNK17, KCNK3, KCNMB4, KCNN3, KCNN4, KCTD1, KCTD10, KCTD16, KCTD21, KCTD7, KDELR1, KDM2A, KDM4A, KDM7A, KDSR, KIAA0232, KIAA0753, KIAA1210, KIAA1328, KIAA1958, KIF13B, KIF14, KIF1B, KIF1C, KIF3B, KIF3C, KIRREL2, KISS1, KLB, KLF13, KLF2, KLF7, KLF8, KLHDC2, KLHL28, KLHL3, KLHL5, KLLN, KMT5A, KNCN, KPNA1, KPNA3, KRAS, KRT2, KRT38, KRT4, KRT81, KRTAP4-11, KRTAP7-1, KSR2, KXD1, KY, L2HGDH, LACC1, LANCL1, LANCL3, LARS2, LASP1, LBH, LCORL, LDLRAD1, LDLRAD4, LDOC1, LETMD1, LGALS8, LGSN, LHFPL4, LIF, LIFR, LILRB3, LIMCH1, LIMK1, LIMS1, LIMS2, LIN28A, LIN54, LIN7C, LINGO4, LITAF, LMO7, LNX2, LOC102724250, LOXHD1, LPAR5, LPIN1, LRATD2, LRCH1, LRIT2, LRP11, LRPAP1, LRRC10, LRRC2, LRRC25, LRRC27, LRRC4, LRRC61, LRRTM4, LRTOMT, LSAMP, LTAP1, LTBR, LUC7L2, LURAP1L, LUZP1, LUZP2, LY75-CD302, LYN, LYPD6, LYRM2, LYRM4, LYRM7, LYSMD3, LZIC, LZTS1, M1AP, MACO1, MAK, MAN2A1, MANEAL, MANSC1, MAP3K13, MAP3K14, MAP3K20, MAP4, MAP9, MAPDA, MAPK1IP1L, MAPK8IP3, MAPRE1, MAPRE2, MAPT, MARCHF1, MARCHF4, MARCKSL1, MARF1, MARK4, MASP1, MATCAP2, MAX, MB, MBNL2, MBNL3, MBOAT2, MBTD1, MCC, MCFD2, MCHR2, MCM10, MDM4, MEAF6, MEAK7, MECP2, MECR, MED29, MED6, MEF2C, MEF2D, MEFV, MEGF10, MELK, MESP2, MET, METTL6, MFAP3L, MFAP5, MFNG, MGAT4A, MGAT5, MGRN1, MGST2, MICA, MIDEAS, MINDY2, MIP, MISO1, MIXL1, MKI67, MKLN1, MKRN2OS, MLEC, MLLT10, MLLT3, MLLT6, MMP16, MMP24, MN1, MOCS1, MPC2, MPP2, MPP7, MPPE1, MPPED2, MR1, MRM2, MRO, MROH9, MRPL10, MRPL43, MRPL49, MRPS18A, MRPS18B, MRPS27, MRTFA, MS4A7, MSC, MSR1, MSRB3, MSS51, MT1F, MT1G, MTAP, MTCH2, MTCL3, MTDH, MTMR12, MTMR2, MTMR9, MTPAP, MTR, MTREX, MTSS1, MTUS1, MTUS2, MTX3, MXD1, MYADML2, MYBPC1, MYL4, MYLK3, MYLK4, MYMX, MYO6, MYOM3, MYOZ3, MYRF, NAALAD2, NAIP, NANOS2, NAP1L4, NAT9, NCALD, NCAPH, NCBP3, NCOA5, NCOA7, NDRG2, NDUFA5, NDUFC2-KCTD14, NECAB3, NECTIN1, NECTIN2, NECTIN4, NEDD4L, NEDD9, NEK1, NEK4, NFAM1, NFATC2, NFIB, NFIX, NGFR, NHLRC1, NHLRC3, NHSL3, NIBAN3, NIPAL3, NISCH, NKIRAS2, NKX2-8, NLRC3, NLRP13, NME6, NMNAT2, NMT1, NMT2, NOD2, NOL11, NOL4L, NOL6, NOM1, NOP14, NOP9, NOS1AP, NOVA2, NOX4, NQO1, NR0B1, NR2F2, NR5A2, NR6A1, NRBF2, NRF1, NRG1, NRIP3, NRP1, NRXN2, NSD1, NSD2, NSL1, NTAQ1, NTRK1, NUB1, NUDT2, NUFIP1, NUGGC, NUP107, NUP133, NWD2, NXF1, NXPE1, NXPE3, NYAP1, OCLN, ODF2, ODF2L, ODR4, OGFOD3, OLA1, ONECUT2, OPA3, OPALIN, OPCML, OPRK1, OPTN, OR51E1, ORAI2, ORC1, ORMDL1, ORMDL2, OSBPL11, OSBPL2, OSBPL3, OSGIN2, OSMR, OTUD3, OVOL1, OXNAD1, OXR1, P2RY2, P2RY4, P2RY6, P3H1, P3R3URF-PIK3R3, PACSIN3, PADI1, PAF1, PAFAH1B1, PAICS, PAIP2B, PAK2, PAK3, PALM2AKAP2, PAPLN, PAQR7, PARD6A, PARP11, PARP6, PARVA, PATJ, PAWR, PAX3, PAX5, PAX8, PBLD, PBX2, PBX3, PCARE, PCBP4, PCDH11Y, PCDH19, PCGF5, PCLAF, PCMTD1, PCSK5, PCTP, PCYT1A, PDE11A, PDE1C, PDE4A, PDE4B, PDE4C, PDE4D, PDE5A, PDE7A, PDK3, PDRG1, PECAM1, PER2, PES1, PEX2, PEX26, PGAP1, PGAP3, PGR, PGRMC2, PHACTR2, PHAF1, PHB2, PHEX, PHF21A, PHF5A, PHF6, PHLDA2, PHTF2, PHYHIPL, PI16, PIAS2, PIGBOS1, PIGL, PIGW, PIK3CB, PIK3R3, PIM1, PIN4, PIWIL2, PKNOX1, PKP3, PLA2G15, PLA2G4E, PLAAT3, PLAC8, PLAG1, PLAT, PLEKHA1, PLEKHA2, PLEKHA5, PLEKHA6, PLEKHA7, PLEKHB1, PLEKHG3, PLEKHH3, PLEKHM3, PLIN3, PLXDC2, PLXNA4, PM20D1, PM20D2, PMEPA1, PMPCB, PMS1, PNMA3, PNP, PNPLA1, PNPO, PNPT1, PNRC2, POC1B-GALNT4, POFUT1, POGK, POGZ, POLA2, POLH, POLR2D, POLR2F, POLR2J2, POLR3C, POLR3H, POM121, POPDC1, POU2AF1, POU2F1, POU2F3, POU5F1, PPARGC1B, PPFIA4, PPFIBP1, PPIG, PPIL6, PPM1K, PPM1L, PPME1, PPP1R12B, PPP1R16B, PPP1R37, PPP1R3B, PPP1R9A, PPP4R2, PPP6R3, PRADC1, PRAF2, PRAMEF13, PRAMEF14, PRAMEF6, PRAMEF8, PRDM10, PRDM11, PRDM15, PRDM2, PREPL, PRICKLE2, PRICKLE3, PRKAA1, PRKAA2, PRKACB, PRKCA, PRKCQ, PRKX, PRND, PROS1, PROX1, PRPF18, PRPH2, PRRG1, PRRG4, PRTFDC1, PSD3, PSG9, PSKH1, PSMA5, PSMB2, PSMD12, PSMD8, PSMD9, PSME3IP1, PSMF1, PSORS1C2, PTAFR, PTCD1, PTCD3, PTER, PTGES2, PTGR3, PTH1R, PTK2, PTK6, PTPRB, PTPRD, PTPRF, PTPRH, PTPRJ, PTPRN2, PTPRT, PTRH1, PWP1, PWWP2A, PXMP4, PYGO1, PYGO2, QKI, QNG1, QRFPR, R3HCC1L, RAB11FIP1, RAB11FIP5, RAB15, RAB27B, RAB29, RAB2B, RAB35, RAB37, RAB3D, RAB5A, RAB7B, RABGAP1, RAC3, RACGAP1, RAD18, RAD54L2, RAD9B, RAG1, RAMAC, RANBP3L, RANGRF, RAP1GAP, RAP2B, RAPGEF3, RAPGEF4, RAPH1, RARA, RARS2, RASA3, RASAL1, RASAL2, RASGEF1A, RASGRP4, RASSF10, RASSF2, RASSF7, RBBP4, RBCK1, RBFA, RBM28, RBM34, RBM4, RBM43, RBMS2, RBP1, RC3H1, RCAN3, RCOR1, REEP6, RELL1, RERE, RERG, RETREG3, REXO4, RFC1, RFC2, RFC5, RFFL, RGL4, RGS16, RGS3, RGS5, RGS6, RHOBTB2, RHOT1, RHPN2, RIC3, RIC8B, RIMOC1, RIMS2, RIPK1, RIPOR2, RIPPLY1, RIT1, RLIM, RMI1, RMP64, RND2, RNF125, RNF141, RNF149, RNF157, RNF166, RNF168, RNF169, RNF220, RNF222, RNF24, RNF41, RNF7, RNLS, RPAP1, RPL22L1, RPL28, RPL36A-HNRNPH2, RPS29, RPS3, RPS6KA3, RPS6KC1, RPS9, RPUSD4, RRBP1, RRP36, RRP7A, RRP8, RS1, RSPH1, RSPO2, RSPO3, RTL5, RTL6, RTN3, RUFY2, RUNX1, S100A14, S1PR2, S1PR3, S1PR5, SACK1F, SALL2, SALL4, SAMD13, SAMD14, SAMD5, SAP30BP, SAP30L, SAR1B, SARM1, SASH1, SAV1, SBK1, SCAI, SCAMP5, SCAND3, SCARB2, SCFD2, SCGB2B2, SCMH1, SCML2, SCN11A, SCN2B, SCN3A, SCO1, SCRT2, SDC3, SDC4, SDK2, SDR39U1, SDR42E1, SEC14L2, SEC14L5, SEC14L6, SEC22B, SECISBP2L, SEL1L, SELENOI, SELENOS, SEMA3D, SEMA3E, SEMA4D, SENP1, SERBP1, SERPINA10, SERPINB1, SETBP1, SETD4, SETD7, SETSIP, SETX, SEZ6L2, SF3A1, SFMBT2, SFN, SFTPA1, SFXN3, SFXN5, SGCB, SGCE, SGK2, SGK3, SGO1, SGPP2, SGSM1, SGTB, SH2B3, SH2D4A, SH2D5, SH3BP2, SH3D19, SH3RF2, SH3TC2, SHE, SHISA4, SHOX, SHROOM4, SIAE, SIAH1, SIAH3, SIKE1, SIL1, SINHCAF, SIRAL2, SIRPB2, SIRT1, SKA1, SKIDA1, SKIL, SKP2, SLAMF6, SLC10A1, SLC10A7, SLC11A2, SLC12A1, SLC12A6, SLC13A3, SLC15A1, SLC16A10, SLC16A12, SLC16A4, SLC16A9, SLC17A1, SLC17A4, SLC17A6, SLC19A3, SLC1A2, SLC24A2, SLC25A18, SLC25A20, SLC25A30, SLC25A35, SLC25A37, SLC25A45, SLC26A11, SLC26A7, SLC2A14, SLC2A6, SLC30A4, SLC30A6, SLC30A7, SLC35A3, SLC35E2B, SLC35F5, SLC36A4, SLC38A1, SLC39A1, SLC39A10, SLC43A2, SLC44A1, SLC46A1, SLC48A1, SLC4A8, SLC50A1, SLC6A2, SLC7A6, SLC8A1, SLC9A7, SLCO1A2, SLCO5A1, SLF2, SLITRK4, SLX4, SLX4IP, SMAD2, SMC5, SMC6, SMCHD1, SMCO4, SMG9, SMIM1, SMIM12, SMIM31, SMIM5, SMO, SMOX, SNAP23, SNAPC5, SNF8, SNIP1, SNN, SNX1, SNX10, SNX11, SNX13, SNX20, SNX21, SNX22, SNX27, SOBP, SOCS3, SOCS4, SOCS5, SOCS7, SOD2, SORT1, SOWAHB, SOX4, SOX6, SP100, SPACA3, SPAG7, SPATA17, SPATA18, SPATA2, SPATA31F1, SPATA6L, SPATC1, SPATS2L, SPC24, SPEG, SPIN1, SPIN3, SPINT1, SPOCK2, SPRING1, SPRY3, SPRYD4, SPSB4, SPTSSB, SQLE, SQSTM1, SRD5A3, SREBF2, SRF, SRL, SRSF1, SRSF10, SRSF7, SSBP2, SSH2, SSPN, SSRP1, ST3GAL1, ST7L, STAC, STAC3, STAM2, STARD3, STARD4, STAT1, STAT2, STC2, STEAP2, STEEP1, STIL, STK10, STK11, STK17B, STK32C, STMN4, STOM, STPG4, STRA6, STRIP1, STRN3, STRN4, STX1A, STX3, SUDS3, SUFU, SUGP2, SULT1C4, SULT1E1, SUPT6H, SUPT7L, SUSD5, SV2B, SV2C, SYN3, SYNCRIP, SYNGR1, SYNJ2BP, SYNJ2BP-COX16, SYNRG, SYPL1, SYT11, SYT14, SYT15, SYT2, SYT9, TAB2, TACC1, TAF1, TAF15, TAF1C, TAF7L, TAF8, TANC2, TAP2, TAS1R1, TBC1D13, TBC1D14, TBCEL, TBKBP1, TBX18, TBXA2R, TCF4, TCF7, TCIM, TCL1A, TCP11L1, TECPR2, TECRL, TENT5C, TEP1, TET2, TEX13D, TFAM, TFCP2L1, TFDP2, TFIP11, TFPI, TGFB3, THAP1, THAP5, THAP6, THEM6, THRA, THRAP3, THSD4, THUMPD1, TIGAR, TIGIT, TIMM44, TIPARP, TK2, TLCD2, TLCD3A, TLK2, TLR5, TLX3, TM2D2, TM4SF19, TM4SF20, TMA16, TMCC2, TMCC3, TMED10, TMED4, TMED9, TMEM119, TMEM123, TMEM154, TMEM167A, TMEM168, TMEM169, TMEM170A, TMEM181, TMEM185A, TMEM200A, TMEM218, TMEM220, TMEM236, TMEM237, TMEM239, TMEM240, TMEM255A, TMEM272, TMEM33, TMEM50B, TMEM59, TMEM63A, TMEM88, TMEM9B, TMOD2, TMPO, TMPPE, TMPRSS3, TMPRSS5, TMSB4X, TMT1A, TMTC2, TMX1, TMX2, TNFAIP2, TNFRSF13C, TNFRSF1B, TNFRSF8, TNFRSF9, TNFSF10, TNFSF4, TNIP3, TNKS2, TNS1, TNS2, TOLLIP, TOMM7, TOP3A, TOR1AIP2, TOR1B, TOR4A, TP53, TP63, TP73, TPD52, TPD52L2, TPM3, TPT1, TRA2B, TRABD2A, TRAK1, TRAM2, TRAPPC2, TRAPPC8, TRDMT1, TRDN, TRERF1, TRIM25, TRIM41, TRIM55, TRIM56, TRIM59, TRIM66, TRIM71, TRIP11, TRMT5, TRMT9B, TRMU, TRNAU1AP, TRPM6, TRPS1, TRPV1, TSC1, TSEN34, TSHZ2, TSLP, TSN, TSNAX, TSPAN14, TSPAN2, TSSK2, TSTD3P, TTC23, TTC31, TTL, TTLL6, TUB, TUBB3, TUBGCP4, TUSC2, TVP23C-CDRT4, TWF2, TXLNG, TYSND1, TYW3, UBA5, UBA52, UBAC2, UBASH3A, UBD, UBE2B, UBE2D3, UBE2G1, UBE2L6, UBE2W, UBE2Z, UBE3D, UBL4A, UBXN10, UBXN7, UEVLD, UGGT1, UHMK1, UNC5A, UNKL, UPP2, UQCC6, UQCR11, URM1, USB1, USF3, USO1, USP2, USP27X, USP28, USP33, USP35, USP40, USP46, USP49, USP51, USP7, USP8, USP9X, USPL1, UTP11, UTP25, UTS2B, UVSSA, VAMP1, VANGL1, VAPA, VAX1, VBP1, VENTX, VEZF1, VGLL2, VGLL3, VGLL4, VIPR2, VLDLR, VPS26A, VPS35, VPS53, VRK3, VRTN, VSTM2A, VSTM4, VSX1, VTCN1, VWA5A, WAC, WARS1, WBP1L, WDCP, WDR17, WDR26, WDR37, WDR55, WDR72, WDR91, WNK3, WNT2, WNT9A, WRN, WWTR1, XIAP, XIRP1, XKR5, XPO1, XRCC2, XTBD1, YAF2, YAP1, YIPF4, YIPF6, YME1L1, YPEL1, ZBTB10, ZBTB20, ZBTB21, ZBTB24, ZBTB26, ZBTB37, ZBTB4, ZBTB45, ZBTB46, ZBTB47, ZBTB8A, ZC2HC1C, ZC3H12B, ZC3H14, ZC3HAV1, ZC4H2, ZCCHC4, ZCCHC8, ZDBF2, ZDHHC12, ZDHHC22, ZDHHC24, ZDHHC8, ZFAND5, ZFAT, ZFP1, ZFP14, ZFP28, ZFP64, ZFP82, ZFYVE26, ZIC4, ZIK1, ZMAT2, ZMAT3, ZMIZ1, ZMYM4, ZMYM6, ZNF101, ZNF106, ZNF124, ZNF134, ZNF135, ZNF138, ZNF160, ZNF182, ZNF234, ZNF24, ZNF248, ZNF250, ZNF26, ZNF268, ZNF276, ZNF280B, ZNF282, ZNF283, ZNF292, ZNF320, ZNF326, ZNF331, ZNF337, ZNF33B, ZNF346, ZNF350, ZNF362, ZNF383, ZNF394, ZNF395, ZNF417, ZNF426, ZNF44, ZNF440, ZNF45, ZNF451, ZNF461, ZNF483, ZNF484, ZNF491, ZNF492, ZNF501, ZNF519, ZNF528, ZNF529, ZNF546, ZNF549, ZNF551, ZNF562, ZNF584, ZNF587B, ZNF600, ZNF609, ZNF629, ZNF639, ZNF641, ZNF682, ZNF69, ZNF699, ZNF7, ZNF703, ZNF707, ZNF710, ZNF714, ZNF726, ZNF727, ZNF738, ZNF740, ZNF764, ZNF770, ZNF778, ZNF783, ZNF793, ZNF813, ZNF844, ZNF888, ZNF90, ZNRF1, ZNRF3, ZRANB3, ZSCAN2, ZSWIM7, ZXDC, ZYG11B
Column: iovs-62-7-24_s002.xlsx-miR-92-genesymbol
Caption: suggested 7129 genes with potential binding sites in their mRNA for these seven miRNAs (**Supplemental File 2**)  Supplement 2

Genes (409): A1CF, AAGAB, ABHD15, ABHD2, ABL2, ABLIM1, ACTC1, ADAMTS6, ADAT2, ADCYAP1R1, AGO1, AGO2, AGO4, AK2, AKT3, ALDH1A2, ALKBH4, AMMECR1, ANGPTL2, ANKFY1, ANKRD28, ANKS1A, ANP32E, AP3S2, AP5B1, AP5Z1, APOL6, APOLD1, ARGFX, ARID1A, ARIH2, ARLN, ATF7IP, ATP2A2, ATXN1, ATXN7, BCL2, BCL2L11, BCL9L, BMPR1A, BRF1, BRWD1, C21orf91, C6orf132, CABYR, CACHD1, CACNA1C, CACNA1E, CAMK4, CBFA2T2, CBX5, CCDC25, CCND1, CCR5, CCSAP, CD276, CD28, CD40, CD44, CD59, CDH1, CDK5R1, CDK6, CDV3, CHCHD5, CIAPIN1, CIT, CLNK, CLSTN1, COL5A2, COX18, CPEB4, CPLANE1, CREB3L2, CTCF, CTSB, CUX1, CYB5R3, CYP20A1, CYP4V2, CYP7A1, DAB2IP, DBT, DCAF16, DCAF7, DDX5, DENR, DIDO1, DKK2, DNAJA3, DNAJB12, DNAJB5, DOT1L, DPF2, DPF3, DTWD2, DYRK1A, E4F1, EEIG1, EFNA5, EIF2S3, EIF4G2, EIF5A2, ELF4, ELMOD1, ELOF1, ELOVL6, ENAH, EPCIP, EPGN, ERBB4, ERC1, ERGIC1, ESR1, ESR2, ETF1, ETV3, ETV6, EVI5, FAM20C, FAR1, FBXL19, FBXO45, FBXW2, FEM1B, FHIT, FOXO3, FOXP1, G2E3, G3BP2, GAN, GBP4, GCNT3, GGA2, GLUL, GLYR1, GNAQ, GNPNAT1, GOLGA8J, GPR107, GRAMD1B, GTF2A1, H3-3B, HAT1, HDAC2, HMGXB4, HOGA1, ICAM1, IFT22, IGF2R, IGFBP5, IKZF3, IL10RA, IL11, IL38, IPO7, ISM2, ITGB8, JAKMIP2, JCAD, KANSL1, KANSL3, KCNC4, KCTD7, KDELR1, KDSR, KIAA1958, KIF1B, KLF2, KLHL3, KMT2A, KPNA3, KRAS, LASP1, LIMS1, LPIN1, LRRC27, LRRC4, LYSMD1, MAFG, MAN2A1, MAP4, MAPK10, MAPK1IP1L, MAPK7, MAPRE1, MARCHF4, MBD4, MBNL1, MECP2, MED29, MEF2C, MEF2D, MEX3A, MIDN, MIEN1, MKI67, MMP2, MRO, MTA3, MYCBP, MYLK4, MYO6, MYOCD, NCAPH, NDFIP1, NDUFA5, NFIB, NOL4L, NRP2, NSD2, NUGGC, OPA3, OPTN, ORAI2, OSBPL2, OSMR, OTUD3, PAFAH1B1, PAIP2, PALM2AKAP2, PAPPA, PAWR, PBLD, PBX2, PCGF5, PCMTD1, PDGFB, PEG10, PER2, PHTF2, PIK3R1, PIM1, PKNOX1, PLAG1, PLEKHA1, PLEKHB1, PLEKHH3, PLEKHM3, PMEPA1, PNPO, POGZ, POU2F2, PPP1R37, PPP3R1, PPP6C, PRDM16, PRDM2, PRKCA, PRLR, PRRG4, PSMB5, PSMF1, PTGES2, PTGR3, PTPRJ, QNG1, RAB11FIP4, RAB22A, RAB33B, RAB3D, RAB3IP, RAB7B, RABGAP1, RASA3, RASAL2, RBM28, RBM48, RBMS2, RCOR3, RFFL, RGS5, RLIM, RNF125, RNF4, RRBP1, RUNX2, SAMD5, SAP30BP, SASH1, SCARB2, SCML2, SECISBP2L, SELE, SERINC3, SEZ6L, SGK3, SH2B3, SHE, SHLD2, SIRT1, SKI, SLC10A7, SLC1A1, SLC2A14, SLC2A6, SLC30A7, SLC38A7, SLC7A6, SLX4, SMAD2, SMC2, SMOC1, SNF8, SNN, SNX10, SOCS3, SOCS5, SOD2, SORCS2, SOX4, SP1, SPATS2L, SPIB, SPOCK2, SPRYD4, SREBF2, SRF, STAMBP, STAT2, STC2, STEEP1, STX3, SUPT7L, SYT7, TACC1, TAF8, TANC2, TBCEL, TECPR1, TECPR2, TET2, TFAM, TFPI, THBS1, THUMPD1, TIAM1, TIMP3, TLK2, TM4SF20, TMA16, TMCC3, TMED1, TMED9, TMEM183A, TMEM239, TMEM242, TMEM33, TNFRSF13C, TNKS2, TOB2, TOMM20, TOR1B, TOR4A, TP63, TPM3, TPT1, TRAM2, TRAPPC2, TRPS1, TSC1, TTL, TUBB3, TUSC2, TXNIP, UBAC2, UBE2Z, UBN2, USP28, USP9X, VASP, VBP1, VOPP1, WDR26, WDR37, WWC2, WWC3, XPO1, XTBD1, YAE1, YIPF4, YOD1, YWHAE, ZBTB20, ZBTB37, ZBTB43, ZBTB44, ZC3HAV1, ZCCHC24, ZDHHC24, ZFP30, ZFYVE26, ZNF134, ZNF24, ZNF264, ZNF276, ZNF282, ZNF383, ZNF417, ZNF429, ZNF492, ZNF551, ZNF587B, ZNF629, ZNF652, ZNF689, ZNF703, ZNRF3, ZYG11B
Column: iovs-62-7-24_s002.xlsx-Genes_summary-Validated_genes
Caption: suggested 7129 genes with potential binding sites in their mRNA for these seven miRNAs (**Supplemental File 2**)  Supplement 2

Genes (59): AHNAK, ANLN, BAG3, BRD9, CCND1, CDC50A, COL3A1, CORO1C, CXCL3, DENND5A, EEF2, FBN2, FLI1, FNDC3B, GBE1, GREM1, GTPBP2, HERPUD1, HLA-E, HSP90AA1, IL6ST, LARP1, MAP3K5, MCL1, NFAT5, NTN4, PDE4DIP, PLP2, POSTN, PTGR1, PTPN1, PTTG1IP, QSER1, RANBP2, RAPH1, RASSF3, RIF1, RPL24, SAT1, SEC61A1, SENP1, SLC38A1, SMC3, SOD2, SSRP1, SYVN1, TCP1, TIMP2, TNRC6B, TPP1, TPT1, TUSC3, UBE2I, UBE2Z, UBXN4, WDR48, WEE1, ZNF451, ZNF827
Column: iovs-62-7-24_s003.xlsx-211-3p-Unnamed_2
Caption: suggested that the seven differentially expressed miRNAs interacted with mRNA transcripts of 2919 genes (**Supplemental File 3**)  Supplement 3

Genes (58): AHNAK, ANLN, BAG3, BRD9, CCND1, CDC50A, COL3A1, CORO1C, CXCL3, DENND5A, EEF2, FBN2, FLI1, FNDC3B, GBE1, GREM1, GTPBP2, HERPUD1, HLA-E, HSP90AA1, IL6ST, LARP1, MAP3K5, MCL1, NFAT5, NTN4, PDE4DIP, PLP2, POSTN, PTGR1, PTPN1, PTTG1IP, QSER1, RANBP2, RAPH1, RASSF3, RIF1, RPL24, SAT1, SEC61A1, SENP1, SLC38A1, SMC3, SSRP1, SYVN1, TCP1, TIMP2, TNRC6B, TPP1, TPT1, TUSC3, UBE2I, UBE2Z, UBXN4, WDR48, WEE1, ZNF451, ZNF827
Column: iovs-62-7-24_s003.xlsx-211-3p-Unnamed_3
Caption: suggested that the seven differentially expressed miRNAs interacted with mRNA transcripts of 2919 genes (**Supplemental File 3**)  Supplement 3

Genes (620): ABCC5, ABCG2, ABHD3, ACACA, ACIN1, ACTB, ACTR2, ADA2, ADAM17, ADAMTS19, ADIPOR1, AGO3, AGPAT1, AGPS, AHNAK, AKIRIN1, ALDH1A1, ANAPC16, ANP32B, ANXA1, AP1G1, AP3M1, APLP2, APP, ARF1, ARF4, ARHGAP35, ARHGAP5, ARID1A, ARIH2, ARNT, ASPH, ASXL3, ATAD5, ATF2, ATF4, ATOSA, ATP1A1, ATP5PB, ATP6V1G1, ATP7A, ATXN1, B3GNT5, B4GALT5, BAG3, BAZ2A, BBC3, BCAR1, BCAT1, BCL2L11, BCL2L2, BCOR, BICD2, BIRC3, BIRC6, BMAL2, BMI1, BMPR2, BNIP3L, BRAP, BRD1, BRK1, BRWD1, BUB1B, BZW2, C18orf32, C1orf198, C1orf35, C6orf89, CAD, CAND1, CANX, CASP3, CAV2, CAVIN3, CBFB, CCN1, CCND1, CCND2, CCNJ, CCSER1, CCT5, CD164, CDC27, CDH2, CDK1, CDK2AP1, CDK5R1, CDK6, CDKN1B, CDKN1C, CDKN2B, CDS2, CDV3, CEP350, CHD3, CHST3, CHSY1, CLASP1, CLCN3, CLDN11, CLDND1, CLN8, CLP1, CMBL, CNN2, CNNM4, CNOT9, COPA, CORO1C, COX15, CPD, CPSF6, CREBL2, CREBZF, CRKL, CS, CSNK2A1, CSRNP2, CSTF2T, CTCF, CTDSPL, CTDSPL2, CTPS2, CUL3, CUL4A, CYBB, CYP1B1, DAB2IP, DBN1, DCAF7, DCTN5, DCUN1D1, DDIT4, DDX17, DDX20, DDX3X, DDX3Y, DEK, DGKE, DHX8, DICER1, DIRAS1, DKK2, DNAJC10, DNMT3A, DPH2, DPP8, DPYSL2, DST, DSTYK, DUSP19, DVL2, DYNLT2B, DYRK1A, DYRK2, E2F3, EAF1, ECPAS, EEF1D, EFNA1, EHD2, EIF1, EIF5A2, ELF1, ELK4, ENTPD1, EPM2A, ERBB3, ERC2, ERCC4, ERO1B, ESR1, ETS1, ETS2, ETV3, ETV5, FAABTP, FAF2, FAM168B, FAM222B, FAM53B, FARSA, FBXO3, FERMT2, FERMT3, FGF2, FICD, FMR1, FNDC3A, FNDC3B, FNIP2, FOS, FOXC1, FOXP1, FRAT2, FRK, FRS2, FUT8, G3BP1, GALNT3, GATAD2B, GEN1, GGCT, GID8, GJA1, GMNN, GNAI2, GNB1, GNS, GOSR1, GPX1, GSE1, GTF2B, GTF2H1, H3-3B, HADHA, HAPSTR1, HDAC2, HDGF, HDLBP, HECTD2, HEG1, HELLS, HERC2, HES4, HIPK1, HIPK3, HIVEP1, HMG20A, HMGB2, HNRNPA0, HNRNPA1, HNRNPA2B1, HOOK3, HOXA10, HOXB7, HOXC10, HSP90B1, HYCC2, HYOU1, IFRD1, INSIG1, IPO11, IQCJ-SCHIP1, IRGQ, ISCA1, ITGA8, ITGB8, JAK3, KARS1, KCNAB3, KCTD12, KDM5B, KIAA0040, KIF16B, KIF3B, KIT, KLHL15, KLHL24, KMT2C, KMT5B, KPNA1, KPNA2, KPNA6, LAMC1, LARP4, LARP4B, LDHA, LEPROT, LHFPL2, LIFR, LIN7C, LMBR1, LNPEP, LRP6, LRSAM1, LSM14A, LTBP2, LYRM4, LYSMD1, MAML1, MAP3K10, MAP3K4, MARK1, MARVELD1, MBD3, MBNL1, MCEE, MDM2, MEGF9, MESD, METTL17, METTL2B, MEX3A, MFAP3, MFF, MGAT2, MIA3, MIDEAS, MIDN, MIER3, MKI67, MLEC, MLLT6, MME, MMGT1, MMRN1, MORF4L1, MPZL1, MRPL19, MSH6, MSN, MTA3, MTERF4, MTF1, MTOR, MXD1, MYBL1, MYH9, MYLIP, MYO10, MYOF, NACC2, NAPA, NAPEPLD, NDUFA1, NDUFV3, NFATC3, NFYB, NGRN, NHLRC3, NKRF, NKTR, NLK, NMT1, NOL11, NPTN, NR2C2AP, NRP1, NSD1, NUCLEOLIN, NUF2, NUP43, NUP58, NUP88, NUP93, OBI1, ODC1, ORMDL3, OSBPL8, OSTM1, OXR1, PABPC1, PABPC3, PAFAH1B2, PAIP2, PANK3, PAQR4, PARK7, PCDHGA4, PDE7B, PDE8B, PDGFD, PDS5A, PEAR1, PEG10, PER2, PFDN6, PGBD4, PGK1, PHACTR4, PHC2, PHF10, PIN4, PITPNA, PKIA, PLIN3, PLS3, PLXND1, POFUT1, POU3F2, PPAT, PPFIA1, PPIA, PPP1R15A, PPP1R15B, PPP1R2, PPP2CB, PPP2R1A, PPP2R2A, PPP3CA, PPP4R2, PPP6C, PRELID1, PRKAA2, PRKAB2, PRMT2IP, PRR14L, PSMB5, PSMD12, PTCD3, PTEN, PTPN11, PTPRE, PTPRJ, PTPRM, PURB, QKI, QSER1, RAB11FIP2, RAB1A, RAB5B, RAF1, RANBP2, RAPH1, RASEF, RBBP7, RBM17, RBM28, RBM3, RBPJ, RC3H1, RC3H2, RCHY1, RCN2, RCSD1, RELT, RETREG3, REV3L, RFESD, RGMB, RHOA, RIF1, RNF24, RNF26, RNF4, RNF44, RPS24, RREB1, SACK1D, SAR1A, SATB1, SCARB2, SCD, SDC1, SDC2, SDCBP, SEC23A, SEC24B, SECISBP2L, SEH1L, SEMA6D, SERBP1, SERINC1, SESN2, SESN3, SETD1B, SETD5, SF3B6, SFT2D2, SFT2D3, SGPL1, SGTA, SHLD2, SIX1, SLAMF6, SLC20A1, SLC25A36, SLC25A44, SLC30A1, SLC35F6, SLC38A1, SLC39A6, SLC40A1, SLC44A1, SLC6A9, SLC71A1, SLC7A11, SLC7A6, SMARCA5, SMC1A, SNAP23, SNTB2, SPARC, SPATS2L, SPRY4, SQSTM1, SREBF2, SRSF2, SSR3, SSU72, STAMBP, STC1, STK39, STMN1, STX3, SUCLG1, SUN2, SUPT16H, TAF3, TAF6L, TAOK1, TAX1BP1, TBK1, TBL1XR1, TCF12, TCF3, TCF4, TENT5A, TET2, TFAP2A, TFG, TFRC, THBS1, TIAM1, TIAM2, TIPARP, TLE3, TMBIM6, TMCC1, TMED5, TMED7, TMED7-TICAM2, TMEM127, TMEM201, TMEM248, TMEM59, TMEM64, TMOD3, TNKS2, TOPORS, TOR1AIP1, TPD52L2, TRAM1, TRIM33, TRIM35, TRIM5, TRIM71, TRIP12, TRMO, TRPS1, TSC22D3, TSPAN13, TSPAN17, TUB, TXLNA, TXLNG, UBC, UBE2D1, UBE2J2, UBE2N, UBE4A, UBN2, UBQLN2, UBR4, UBTD2, UBXN2B, UGCG, UHRF1, ULK3, USP18, USP34, USP36, UTP6, VAPB, VCAN, VCP, VEZF1, VGLL4, VPS13A, VPS53, WAPL, WDR6, WDR82, WEE1, WSB2, WWTR1, YES1, YPEL3, YWHAE, YWHAG, ZBTB10, ZBTB18, ZBTB33, ZBTB35, ZBTB37, ZBTB44, ZBTB5, ZBTB7A, ZC3H11A, ZC3H15, ZC3H7B, ZCCHC14, ZCCHC24, ZEB2, ZFAND3, ZFHX3, ZFP36L2, ZFYVE16, ZIK1, ZKSCAN8, ZNF106, ZNF197, ZNF226, ZNF227, ZNF275, ZNF292, ZNF367, ZNF460, ZNF510, ZNF616, ZNF629, ZNF638, ZNF652, ZNF681, ZNF711, ZNF749, ZNF91, ZSWIM6
Column: iovs-62-7-24_s003.xlsx-221-3p-Unnamed_2
Caption: suggested that the seven differentially expressed miRNAs interacted with mRNA transcripts of 2919 genes (**Supplemental File 3**)  Supplement 3

Paper: PMC8237107 (part 4 of 6)
